Gene lists read by software from the paper's tables and supplementary files (Rummagene). Names were converted to human gene symbols, whatever the organism studied; row order is not kept.

Genes (14): ADAMTS7, ANKS1A, CXCL12, HHIPL1, JCAD, LIPA, MIA3, MRAS, PDGFD, PHACTR1, PLPP3, TCF21, WDR12, ZC3HC1
Column: v1.xml-Table_1-Nearby_genes

Paper: PMC3394683
